Paper: PMC6327050
Source: Rummagene, which extracts columns of genes from supplementary tables. Genes are given as human symbols even where the study used another organism, and not in the table's order.

Column: 41375_2018_184_MOESM1_ESM.docx-5-Predicted_Motif
Caption: Hi-C data in Supplementary Fig.**1**  Supplementary Material
Genes (9): BDP1, KLF1, KLF7, MZF1, REST, TFAP2A, ZFX, ZNF148, ZNF589

Column: 41375_2018_184_MOESM1_ESM.docx-6-Gene_Information_1
Caption: Hi-C data in Supplementary Fig.**1**  Supplementary Material
Genes (61): ABLIM2, ABT1, ADCY9, ADGB, ALG3, ALOXE3, ANKRD13D, ARSG, ATP5MC2, C15orf62, C2orf76, CAMK2G, CHRM3, COTL1, DEDD, DENND4A, E2F2, ELAPOR1, ERCC1, ERI1, GAS7, GPR153, LILRA2, LZTFL1, MAP1LC3B, MT-CO1, MT-ND4, MT-ND5, NADK, NAIF1, NCOA7, NDUFS2, NDUFS4, NDUFS7, NFE2L2, NFKBIA, P2RY8, PCF11, PDAP1, PEX16, PLXDC1, POLI, POLR3E, PRKCH, PSMA1, PSMB5, RBM39, RNASE11, RNF149, RRBP1, RSU1, SHOC2, SPRY4, ST8SIA1, SYNCRIP, TFE3, TFEB, TIA1, TMBIM4, TNFRSF1A, ZNF420

Column: 41375_2018_184_MOESM1_ESM.docx-8-Gene_name
Caption: Hi-C data in Supplementary Fig.**1**  Supplementary Material
Genes (70): ABCA4, AGR2, ANKRD36, ARHGEF6, BCL2, CAPG, CDH12, CEBPE, CHRD, CPZ, DDIT4L, DIPK1C, EFNB1, ESAM, FAM107B, FAM241A, FRG2B, FRG2C, GNG7, H2BC12, HS3ST1, ICAM3, IL1B, IL7R, IRX3, KCNJ16, KCNMB1, KCNQ2, LHFPL6, LIG4, MBP, MDM2, MKX, MLC1, MPO, NDFIP2, NUCB2, PAX7, PCDH18, PDE1A, PEAR1, PID1, PLD1, PLEK, PPAN-P2RY11, PRAME, QRSL1, RANBP3L, RASSF4, REG1A, RUMY1, SERPING1, SLC16A11, SLC2A5, SLC30A4, SLC9A9, SMN2, SNX9, SP4, TAFA1, TLCD3B, TNFRSF1B, TOX, TPM1, TRIM6-TRIM34, TUBA4A, UCK2, UGT3A2, VEZF1, VOPP1

Column: 41375_2018_184_MOESM1_ESM.docx-9-Gene_Symbol
Caption: Hi-C data in Supplementary Fig.**1**  Supplementary Material
Genes (34): EBF1, ESR2, FLI1, GLI1, GLI2, HES1, HNF4A, IKZF1, INSM1, ITGB2, NFIC, NR2F2, NR4A2, NRF1, PLAG1, PLAGL1, PPARA, PPARG, RAD21, REST, RXRA, SP1, SPZ1, TEAD2, TFAP2A, TFAP2B, TFAP2C, TFAP2E, ZBTB7A, ZFX, ZIC1, ZIC3, ZNF423, ZNF711
